Source: Rummagene, which extracts columns of genes from supplementary tables. Genes are given as human symbols even where the study used another organism, and not in the table's order.

Genes (10): NET1, ANKRD62, LMO4, GALNT12, GMDS, ABTB3, GLCE, SIK2, FOXC1, PRDM6
Column: v1.xml-Table_1-Human

Genes (10): EMCN, LIFR, EGFL7, ANO2, CLDN5, FLT1, PTPRM, MRTFB, VWF, TCF4
Column: v1.xml-Table_1-Unnamed_2

Genes (10): TCF12, SLC1A3, SPTLC2, DENND3, RBPJ, LRRK2, MRC1, CD163, SYK, SLC9A9
Column: v1.xml-Table_1-Unnamed_3

Genes (9): USP53, SLC2A1, NGFR, GRIK2, ANKH, ACADL, PAMR1, SLC22A3, LAMA2
Column: v1.xml-Table_1-Unnamed_4

Genes (10): PRKG1, PIP5K1B, MYH11, LDB3, FAM13C, ABCC9, DGKG, RBPMS, INPP4B, MYO1B
Column: v1.xml-Table_1-Unnamed_5

Genes (10): CADM2, GPM6B, CNKSR3, LRRC8B, IL34, NRXN1, KCNMB4, MYO1E, ST6GALNAC5, ANK3
Column: v1.xml-Table_1-Unnamed_6

Genes (10): LRRC7, NCMAP, CDH7, FUT8, MAG, PMP22, FMN2, DRP2, CTNNA3, ANKRD30B
Column: v1.xml-Table_1-Unnamed_7

Genes (11): HEY2, HMGCS1, SHANK2, CTNND2, ADGRV1, RIMS1, MMD2, QRFPR, TRDN, TTC6, SGCB
Column: v1.xml-Table_1-Unnamed_8

Genes (10): PARP8, THEMIS, IL7R, CD2, STAT4, LCK, CD96, RASGRP1, ACAP1, SKAP1
Column: v1.xml-Table_1-Unnamed_9

Genes (10): KCNJ3, TRPM3, SCN7A, KCNMB4, ITPR2, CACNA1D, SCN9A, KCNH8, KCNE4, ANO1
Column: v1.xml-Table_2-Gene_symbol

Genes (27): BSG, APOE, TMPRSS2, RAB1A, FABP7, LY6E, RAB10, CTSL, RAB14, RHOA, TOP3B, TAPT1, TMPRSS11A, TMPRSS4, GLUL, FURIN, DPP4, CD209, IFITM2, CAV1, ACE2, AP2A2, ANPEP, CDH19, IFITM3, CHMP2A, CTSB
Column: v1.xml-Table_3-Gene_symbol

Paper: PMC9522926
